Paper: PMC8874516
Gene lists read by software from the paper's tables and supplementary files (Rummagene). Names were converted to human gene symbols, whatever the organism studied; row order is not kept.

Column: pharmaceutics-14-00396.nxml--Target_Antigen
Caption: other factors [40,111]. The elements of approved ADCs are detailed in Table 2, while **Table 3**  Selected ADCs currently in clinical trialsDLL3gpNMBPSMACD22ABT-700LIV-1FOLR1CD56CD19CD138MesothelinCA6EGFRCD37ENPP3
Genes (12): CA6, CD19, CD22, CD37, DLL3, EGFR, ENPP3, FOLH1, FOLR1, NCAM1, SDC1, SLC39A6
